Gene lists read by software from the paper's tables and supplementary files (Rummagene). Names were converted to human gene symbols, whatever the organism studied; row order is not kept.

Genes (6): ARNT ELAVL4 FLT1 HIF1A PIK3C3 VNN1
Column: 1471-2105-15-24.nxml--Genes
Caption: Panel **1**  Suggested reasons for the difference in power between the score test and our approach for some genesGenes for which our method outperformed the score testARNTELAVL4HIF1AVNN1FLT1PIK3C3Genes for which the score test outperformed our methodKDR, BCHE, SOS2

Paper: PMC3904928
